Paper: PMC8915627
Gene lists read by software from the paper's tables and supplementary files (Rummagene). Names were converted to human gene symbols, whatever the organism studied; row order is not kept.

Column: Data_Sheet_1.docx-1-GENE
Caption: kit (Qiagen, Hilden, and Germany) at baseline and 6 weeks is available in the **Supplementary Material**  Click here for additional data file
Genes (5): DHX9 HNRNPU IGF2BP1 SYNCRIP YBX1

Column: Data_Sheet_1.docx-3-GENE
Caption: kit (Qiagen, Hilden, and Germany) at baseline and 6 weeks is available in the **Supplementary Material**  Click here for additional data file
Genes (5): DHX9 HNRNPU NCAPH PLSCR1 SETMAR

Column: Data_Sheet_1.docx-5-GENE
Caption: kit (Qiagen, Hilden, and Germany) at baseline and 6 weeks is available in the **Supplementary Material**  Click here for additional data file
Genes (6): CSDE1 DHX9 HNRNPU IGF2BP1 SYNCRIP YBX1

Column: Data_Sheet_1.docx-6-Label
Caption: kit (Qiagen, Hilden, and Germany) at baseline and 6 weeks is available in the **Supplementary Material**  Click here for additional data file
Genes (128): ANTXRL AR ARNT ATF3 BACH1 BMI1 CCDC3 CDX2 CEBPD CHD1 CLOCK CNOT3 COMT CREB1 CREM CRX CTNNB1 CTNND2 CUX1 DACH1 DCDC2 DMRT1 DNAJC2 DROSHA E2F1 E2F4 EED EGR1 ELK1 EP300 ERG ESR1 ESR2 ESRRB ETS1 EWSR1 EZH2 FLI1 FOXA2 FOXM1 FOXO1 FOXP1 GATA1 GATA2 GATA4 GBX2 GFI1B HNF4A HOXC9 JARID2 JUN KDM5A KDM5B KLF1 KLF4 MEF2A MEIS1 MITF MTF2 MYC NANOG NAV2 NFE2L2 NR0B1 NR1I2 NR3C1 OBP2B OLIG2 PADI4 PAX3 PBX1 PHF8 POU5F1 PPARD PPARG PRDM14 PRDM16 PRDM5 PTBP2 RAD21 RBPJ RCOR1 RCOR2 RCOR3 RELA REST RNF2 RUNX1 RUNX2 SALL4 SCFD2 SCLY SETDB1 SIN3B SMAD2 SMAD3 SMAD4 SMARCA4 SOX2 SOX9 SPI1 SREBF2 SRF SRY STAT1 STAT3 SUZ12 TAL1 TBX5 TCF3 TCF4 TCF7 TEAD4 TET1 TFAP2A TFAP2C TFCP2L1 TP53 TP63 TRIM28 WT1 YAP1 YY1 ZBTB14 ZFP42 ZFX ZNF217 ZNF281
